Gene lists read by software from the paper's tables and supplementary files (Rummagene). Names were converted to human gene symbols, whatever the organism studied; row order is not kept.

Genes (22): IRF2 CHMP7 PLCG1 GPX4 IL18 HMGB1 PRKACA TP53 CHMP4C TP63 CASP6 CASP8 CASP3 NOD1 CYCS NLRP1 GSDMB GSDME CHMP4B BAK1 NLRP3 CHMP2B
Column: 12920_2022_1172_MOESM8_ESM.csv--gene
Caption: score ≤ 7 group and Gleason score > 7 group (Fig. 2A; Additional file **8**)  Additional file 9: Table S3. Two different clusters were identified based on the expression levels of 52 PRGs

Genes (8): COL7A1 UBXN10 SPZ1 ALB TFF3 SCNN1A CENPA LCN2
Column: 12920_2022_Article_1172.nxml--Gene
Caption: quantified gene signatures for use in predicting prognosis of individual patients. First, using |log2FC|> **1**  Results of multivariate Cox proportional hazard regression analysis of candidate genes in progression-free survival rateCENPALCN2COL7A1ALBUBXN10SPZ1SCNN1ATFF3

Genes (117): BAIAP2L2 PGC ORM1 PTTG1 HSPB6 CDC20 EME2 FAM3D SNRNP70 CPE OR51E2 DPP4 RLN1 DPT CD177 PAGE4 MT1G SLC22A3 LPAR3 PRUNE2 TFF3 GMNN KIFC2 PABPC1L LENG8 OGN ALB MSMB C7 MYBL2 FLNA PARM1 PDIA2 GOLGA8B ANPEP MT1E SAA1 SLC7A4 AZGP1 ARGLU1 MYH11 PHYHD1 LTF SYNPO2 UBE2C HPSE2 FMOD PTPRN2 MAMDC4 CKM ARG2 AFF3 HES4 MT1H PIGR ORM2 COXFA4L3 OLFM4 CHRNA2 CPNE7 CSAD HSF4 NEFH PGM5 CCNL2 EHHADH ST6GALNAC1 PTN RGS11 RDH11 CNN1 YJEFN3 GNG4 MT1M B4GALNT4 FLNC PEBP4 MAPK8IP3 SFTPA2 RHPN1 NCAPD3 SORBS1 SLC26A4 FHL1 NOXA1 HMGCS2 FAM3B ACTG2 MYLK CACNG4 ATP1A2 HSD17B6 MYBPC1 GOLGA8A ALOX15B DES LCN2 MT1F CD38 ZNF692 BCAS1 VGLL3 COMP SRD5A2 CHRDL1 GLB1L3 COL7A1 PAQR6 LMOD1 HSPB8 ST6GAL1 MIPEP SLC25A27 ACTC1 SYNM CYP27A1 SLC2A12
Column: 12920_2022_1172_MOESM15_ESM.csv--gene
Caption: 134 DEGs were identified between high- and low-score groups in TCGA cohort (Additional file **15**)  Additional file 15: Table S9. 134 DEGs were identified between high and low scoring groups in TCGA cohort (FDR < 0.05 and |log2FC| > 0.585)

Genes (52): IL1B CHMP3 CASP9 CASP6 CHMP4A PLCG1 NLRC4 TNF CASP8 IL6 GSDMA ELANE CHMP7 CHMP6 CASP3 CASP5 GSDMB BAK1 TP53 NLRP6 CHMP2B CHMP2A PJVK CYCS IRF2 CHMP4C CHMP4B GZMA HMGB1 AIM2 GZMB PYCARD SCAF11 PRKACA IL1A TP63 GSDME NOD2 NLRP7 TIRAP GPX4 NLRP1 NLRP3 GSDMD GSDMC BAX IRF1 CASP1 NLRP2 NOD1 IL18 CASP4
Column: 12920_2022_1172_MOESM7_ESM.csv--Abbreviation
Caption: (https://portal.gdc.cancer.gov). Corresponding data from 92 patients in the Gene Expression Omnibus (GEO) database (https://www.ncbi.nlm.nih.gov/geo/) (GSE**7**)  Additional file 9: Table S3. Two different clusters were identified based on the expression levels of 52 PRGs

Genes (408): MAML2 CHRDL1 MMP7 STAC SLN CRIP3 PRKCB FCGBP CAPNS2 GDF7 KRT15 PLCH2 GPX2 TFCP2L1 GLI3 DKK1 MMP11 LTF ADAM7 MYL11 COL22A1 NEFH CPXM1 SLITRK6 AFAP1L2 SOSTDC1 BIRC5 CFTR PCDH7 KRT16 ITGB8 NTN1 B3GNT8 KLK10 FGFBP1 SERHL2 SNCAIP HES6 MYOCD ARHGAP20 JPH4 TCAP TRO SOX7 C8orf88 ERN2 PGAP4 CPA6 PDZRN4 NTF4 KLF5 SLC14A1 FLNC GJA1 IP6K3 MYLK APOBEC3G SAA2-SAA4 S100A14 GNAL GSTP1 INKA1 HPDL RPL3L LGR6 FAM167A KRT5 GSTA1 TMLHE PRIMA1 S100A2 CPNE7 GABRP UBXN10 CCL20 P2RX1 PENK APOBEC3C OXER1 MSMB TF BCL11A FCER1A CLSTN2 ANGPT1 FAM107A EFNB3 TMEM35A DMKN NUAK1 EDN2 EPHA2 SERTAD4 TCEAL2 NGFR PCDH8 CXCL8 NHS HSD17B13 AOX1 TNNT1 GAS1 VAV3 TLR1 RAPGEFL1 KRT7 RARRES1 ALB CYP24A1 MNX1 CD177 RND2 ACSF2 RNF39 GGT6 ROBO1 NNAT SERTM2 HOXD13 CCDC68 KRT4 IL1B SPON1 SLC15A1 GABRE VSNL1 KRT6A CHP2 APOBEC3D EPHX3 ITGB3 FLRT3 COL27A1 SYNPO2 KCTD14 BCL2 CPAMD8 LURAP1 ZP1 ST6GALNAC2 SLC2A9 SPIB CYP3A5 MYH11 SLC47A1 GLIS1 LAMB3 COL4A6 FABP5 MPP2 RBFOX3 EDN3 GJB5 CLMB KSR1 SHISAL1 KRT14 CAV2 TMEM252 EVC2 FGFR2 FBXO17 NYNRIN PROK1 KRT13 AJUBA OLFM4 ATCAY SAA1 ZNF185 NCCRP1 SCNN1A IER3 TP73 SORBS1 SP8 CLEC3A SYNM GNG13 ITGB6 GC P2RY13 ZNF750 SCARA3 UBD ABO GSTM2 DENND2B CX3CL1 MYOF AKAP19 VNN2 TMEM106A FUT2 FMO2 SERPINB3 SCGB3A1 UPK1A CHST2 KCNMB2 LOC102724971 CDH3 ALDH1A2 VGLL1 ADRA1A CENPA FAT4 ITLN2 COL9A1 ADORA2B SEMG1 CYP4B1 FOXI1 SERPINB5 SGK1 BNIPL LCN2 TRPV4 DUOXA1 AHNAK2 SOX2 ZNF516 TNS1 ROR2 INAVA FOLR1 SCGB1A1 RAB7B MR1 CD40 PLA2G4D FLNA SLC34A2 ETS2 PDPN FHL2 JAKMIP1 DEFB1 TGFB3 S100A9 CCK ADGRG6 CLIC6 ENPP6 HAS3 NEURL3 ZNF711 CCDC8 ITGB4 AOC1 CD1E ZBTB7C PGM5 SLC16A5 DIO1 CXCL3 SERPINB1 SNAI2 TFF3 GJB3 JCHAIN NUDT8 CYP2S1 C16orf89 FRMD6 WNT10A DLK2 TNS4 C3 WFDC2 PLPP4 CHI3L2 HOXD10 TGM1 KCNJ5 SNAP25 CX3CR1 GPRC5B NXPE4 ARHGEF28 CLDN1 GPR87 MEIS2 ENO3 SLC18A2 LRP4 ANO5 CACHD1 DIRAS3 TNFAIP2 ABCC3 MUC4 CXCL17 GATA3 FAM124A SAA2 MYBL2 B3GALT2 ATP2B4 TRDN NACAD VWA5A KLK12 CST2 CALCA LY6D MACC1 CEACAM6 GATM THSD4 FOSL1 NAV2 HOXD11 COL17A1 ARHGAP23 HSPA4L TLR3 FAXDC2 SCNN1B CTF1 COL23A1 CXCL5 ID1 ACSS3 FGF10 NEK2 CLCA4 DSC3 SLC8A1 SLC26A4 CXCL2 CYP4F12 CHST9 COL7A1 HCAR2 CERS1 OR2I1 KRT23 SCNN1G WNT3A MCC AMOT AMH EFNA5 CFB KRT17 TRIM29 GPRASP1 SPATA18 TROAP TP63 CCL2 SERPINA3 SOX15 SPZ1 RAB38 IRAG2 CD207 DST TNNI1 PRDM8 FAT2 TRPC4 NTN4 SRD5A2 S1PR5 UNC5A ARHGDIG DUOX1 MYL2 MECOM RND3 KIAA1210 BPIFB1 HR HS3ST3A1 PHGR1 TGM4 SLC39A2 CA14 NCOA7 RELN BEX1 SLCO3A1 MSLN CXCL1 CP ITGA2 PI3 VTCN1 CBX2 UBE2C SERPINB11 ACTL10 ACOX2 GPX3 PROM1 SLC2A5 PCP4L1 MET EYA4 STAC2 PGR SLC45A2 FZD10 CXCL6 FOXQ1 TBX10
Column: 12920_2022_1172_MOESM11_ESM.csv--gene
Caption: filtering criteria, we identified 516 DEGs according to the above two patterns (Additional file **11**)  Additional file 11: Table S5. 516 differentially expressed genes (DEGs) between two clusters (|log2FC| > 1 and FDR < 0.05)

Genes (108): CA14 PGR GLIS1 FGF10 CENPA FRMD6 APOBEC3C COL7A1 ACSS3 MSMB STAC TROAP CHRDL1 LCN2 ITGA2 CRIP3 GPX3 JPH4 MR1 FLNC PCDH7 GNAL FBXO17 COL23A1 MAML2 ALDH1A2 OLFM4 GNG13 SYNPO2 COL27A1 EYA4 TP63 FAT4 SPON1 SNAI2 WFDC2 HPDL MYOCD RND2 NEFH ANGPT1 FAM107A SRD5A2 ACOX2 SYNM HES6 MEIS2 BIRC5 CCK SLC2A5 ALB NEK2 KCTD14 MYLK SPZ1 TNS1 MYH11 MPP2 SERPINB5 AOX1 FLNA IP6K3 FAM124A COL17A1 EDN3 PROK1 SLC18A2 ARHGAP20 ATCAY CLIC6 COL4A6 SLC26A4 PDZRN4 FOXI1 TFF3 MNX1 SLC8A1 CD177 AHNAK2 PENK P2RX1 ROR2 SORBS1 MMP11 AKAP19 AMH ZNF185 SPATA18 SLC15A1 ADRA1A PRIMA1 ATP2B4 ZNF516 KIAA1210 UBE2C TRPC4 GGT6 LTF CBX2 PGM5 MYBL2 UBXN10 CPNE7 ANO5 ZNF750 ARHGDIG SCNN1A B3GALT2
Column: 12920_2022_1172_MOESM12_ESM.csv--id
Caption: constructing a prognosis signature (p < 0.05) (Additional file 4: Figure S4; Additional file **12**)  Additional file 12: Table S6. Prognosis-related DEGs by univariate cox analysis (p < 0.05)

Paper: PMC8822680
